Paper: PMC11142279 (part 2 of 6)
Gene lists read by software from the paper's tables and supplementary files (Rummagene). Names were converted to human gene symbols, whatever the organism studied; row order is not kept.

Column: media-7.xlsx-L1_Moderate_vs_Severe-Gene_name
Genes (946): AARS1, ABCA3, ABHD12, ABR, ACADVL, ACOT7, ACSL3, ACTB, ACTG1, ACTN1, ACTR1A, ACTR2, ADAP1, ADCY1, ADD2, ADGRB2, AGAP3, AK5, AKAP11, ALKBH5, AMPH, ANXA6, AP1M1, AP2A2, AP2M1, AP2S1, APBA2, APBB1, APLP1, APLP2, APMAP, APOD, APOL2, APP, ARF1, ARF3, ARF5, ARHGDIA, ARHGDIG, ARHGEF4, ARHGEF7, ARHGEF9, ARL6IP1, ARL6IP5, ARL8B, ARNT2, ARPP19, ASPNAT, ATCAY, ATL1, ATP1A1, ATP1A3, ATP1B1, ATP2A2, ATP2B1, ATP2B2, ATP5F1A, ATP5F1B, ATP5F1D, ATP5F1E, ATP5IF1, ATP5MC1, ATP5MC2, ATP5MC3, ATP5ME, ATP5MF, ATP5MG, ATP5MJ, ATP5MK, ATP5PF, ATP5PO, ATP6AP1, ATP6AP2, ATP6V0A1, ATP6V0B, ATP6V0D1, ATP6V0E2, ATP6V1A, ATP6V1B2, ATP6V1C1, ATP6V1D, ATP6V1E1, ATP6V1F, ATP6V1G2, ATP6V1H, ATP8A1, ATP9A, ATXN10, ATXN7L3, ATXN7L3B, AUP1, AURKAIP1, B4GAT1, BAG6, BAIAP2, BAIAP3, BASP1, BBLN, BCAP31, BEX1, BEX2, BEX3, BEX4, BEX5, BLCAP, BLOC1S1, BMERB1, BNIP3, BRSK2, BSCL2, BSN, C12orf57, C1orf115, C1orf216, CA11, CABP1, CACYBP, CADM3, CALM1, CALM2, CALM3, CALY, CAMK2A, CAMK2B, CAMK2D, CAMK2G, CAMK2N1, CAMKK1, CAMKK2, CAMKV, CAP2, CAPNS1, CASKIN1, CBX6, CCDC85B, CCK, CCM2, CCT3, CCT7, CCT8, CD47, CD63, CD99L2, CDC37, CDC42, CDC50A, CDIP1, CDIPT, CDK5R1, CDK5R2, CELF4, CELSR2, CEND1, CFL1, CHCHD10, CHCHD2, CHD5, CHGA, CHGB, CHL1, CHN1, CHST1, CIRBP, CIT, CKB, CLCN4, CLIP3, CLPTM1, CLSTN1, CLSTN3, CLTA, CLTB, CLTC, CNBP, CNKSR2, CNRIP1, CNTN1, COPRS, COPS9, COX4I1, COX5A, COX5B, COX6A1, COX6B1, COX6C, COX7A1, COX7A2, COX7A2L, COX7B, COX7C, COX8A, COXFA4, CPE, CPLX1, CPLX2, CPT1C, CREG2, CRIP2, CRMP1, CRYAB, CSDE1, CSRNP3, CTSB, CTSD, CTSF, CTXN1, CUTA, CX3CL1, CXXC5, CYC1, CYCS, CYFIP2, CYRIA, DBI, DCTN1, DCTN2, DDB1, DDX17, DDX24, DDX6, DGCR2, DHCR24, DHFR, DHX30, DIRAS1, DIRAS2, DKK3, DMTN, DNAJA1, DNAJB2, DNAJC5, DNAJC6, DNER, DNM1, DNM1L, DOC2A, DPP6, DPP7, DPYSL2, DSE, DSTN, DYNC1H1, DYNC1I1, DYNLL1, DYNLL2, DYNLRB1, EDF1, EEF1A1, EEF1A2, EEF1G, EFR3A, EID1, EIF1, EIF1AX, EIF3K, EIF4A2, EIF4G2, ELAVL2, ELOB, ENC1, ENO1, ENO2, ENTPD6, EPB41L1, EPB41L3, EPHA4, EPHB6, FAIM2, FAM131A, FAM168B, FAM171B, FAM217B, FAM219A, FASN, FAU, FBXL16, FBXO2, FBXO44, FEM1B, FEZ1, FHL1, FIS1, FKBP1A, FKBP2, FKBP8, FLOT1, FRRS1L, FSCN1, FTH1, FUS, FXYD6, FXYD7, G3BP2, GABARAP, GABARAPL1, GABARAPL2, GABBR1, GABBR2, GABRA1, GABRB2, GABRD, GABRG2, GADD45GIP1, GALNT9, GAP43, GAPDH, GAS7, GDA, GDI1, GDI2, GFOD1, GHITM, GLS, GNAS, GNB1, GNG3, GOLM1, GOT1, GOT2, GPC1, GPI, GPM6A, GPR162, GPRASP1, GPS1, GPS2, GPX1, GPX4, GRB2, GRIA2, GRIA3, GRIA4, GRIN1, GRINA, GSTP1, GUCY1B1, GUK1, H1-10, H2AZ2, HABP4, HACD3, HAGH, HCFC1R1, HDGFL3, HIGD1A, HINT1, HK1, HLF, HNRNPA2B1, HNRNPC, HNRNPDL, HNRNPK, HNRNPUL2, HPCA, HPCAL1, HPCAL4, HSBP1, HSP90AB1, HSPA12A, HSPA13, HSPA8, HSPE1, HSPH1, ID2, IDS, IGSF8, INA, INPP5F, IPCEF1, IQSEC1, IRS2, ISCU, ITFG1, ITM2B, JPH4, JUND, KBTBD11, KCNAB2, KCNB1, KCNC2, KCNJ3, KCNQ2, KCTD2, KIAA0513, KIAA1191, KIAA1549L, KIDINS220, KIF1A, KIF21A, KIF3A, KIF3C, KIF5A, KIF5C, KIFAP3, KIFC2, KLC1, KLHDC3, KNDC1, LAMTOR4, LANCL1, LDHA, LDHB, LGALS1, LGI3, LINGO1, LMO3, LMO4, LONRF2, LRPAP1, LY6E, LY6H, LYNX1, LZTS3, MACROH2A1, MADD, MAG, MAGED1, MAGED2, MAP1A, MAP1B, MAP1LC3A, MAP1LC3B, MAP2, MAP2K1, MAP2K4, MAP7D1, MAPK1, MAPK8IP2, MAPK9, MAPRE3, MAPT, MARCHF6, MARCKS, MATR3, MAZ, MBOAT7, MDH1, MDH2, MEF2D, METTL26, MGST3, MICOS10, MICOS13, MIF, MLF2, MLLT11, MOAP1, MORF4L1, MORF4L2, MRFAP1, MRFAP1L1, MRPL41, MRPS21, MRTFB, MT1E, MT1X, MT3, MTCH1, MTPN, MYCBP2, MYL12B, MYL6, MYL6B, MYO5A, MZT2A, MZT2B, NAA38, NACA, NAP1L1, NAP1L2, NAP1L3, NAPA, NAPB, NAT14, NBL1, NCALD, NCAM1, NCAN, NCDN, NCKAP1, NCKIPSD, NCOA7, NDFIP1, NDFIP2, NDRG3, NDRG4, NDUFA1, NDUFA10, NDUFA11, NDUFA13, NDUFA2, NDUFA3, NDUFA5, NDUFAB1, NDUFB1, NDUFB10, NDUFB11, NDUFB2, NDUFB4, NDUFB7, NDUFB8, NDUFB9, NDUFC1, NDUFC2, NDUFS2, NDUFS3, NDUFS5, NDUFS6, NDUFS7, NDUFV1, NECAB1, NEDD8, NEFL, NEFM, NELL2, NENF, NFE2L1, NGEF, NICOL1, NISCH, NLRP1, NME1, NME1-NME2, NPDC1, NPTN, NPTX1, NPTXR, NRGN, NRN1, NRSN2, NSF, NSG2, NUAK1, NUCKS1, NUCLEOLIN, NUDC, NUDCD3, NUDT3, OAT, OAZ1, OCIAD1, OLFM1, OPTN, OTUB1, P4HTM, PACSIN1, PAFAH1B1, PAFAH1B2, PAK1, PARK7, PCBP1, PCDHGA1, PCMT1, PCSK1N, PDE2A, PDP1, PDZD4, PEA15, PEBP1, PEG3, PFDN2, PFDN5, PFKP, PFN2, PGK1, PGM2L1, PGRMC1, PHPT1, PHYHIP, PHYHIPL, PI4KA, PIK3R1, PIN1, PINK1, PIP4K2B, PITHD1, PJA2, PKM, PLD3, PLEKHB2, PLP1, PNKD, PNMA1, PNMA2, PNMA8A, PNMA8B, POLR2I, POLR2L, PPIA, PPP1CB, PPP1R1B, PPP2CA, PPP2R1A, PPP3CA, PPP3CB, PPP3R1, PRDX1, PRDX2, PRDX5, PREPL, PRKACB, PRKAR1A, PRKAR1B, PRKCB, PRKCZ, PRNP, PRPF19, PRXL2A, PSAP, PSD3, PSIP1, PSMA7, PSMB1, PSMB4, PSMB5, PSMC3, PSMC5, PSMD3, PSMD4, PTK2B, PTMA, PTMS, PTOV1, PTPRN, PTPRN2, PYGB, QDPR, RAB11A, RAB11B, RAB2A, RAB3A, RAB3C, RAB6A, RAB6B, RABAC1, RABL6, RAC1, RACK1, RAMP1, RAN, RANGAP1, RAP1GAP, RAPGEF5, RASD1, RBX1, RCAN2, RCN2, REEP2, REEP5, RETREG2, REX1BD, RGS4, RHBDD2, RIMS3, RNASEK, RNF11, RNF187, RNPS1, ROGDI, ROMO1, RPH3A, RPL10, RPL11, RPL13, RPL13A, RPL14, RPL15, RPL17-C18orf32, RPL18, RPL18A, RPL19, RPL21, RPL22, RPL23, RPL24, RPL26, RPL27A, RPL28, RPL29, RPL3, RPL31, RPL32, RPL34, RPL35, RPL35A, RPL36, RPL36A, RPL37, RPL37A, RPL38, RPL4, RPL5, RPL6, RPL7, RPL7A, RPL8, RPL9, RPLP1, RPLP2, RPS10, RPS10-NUDT3, RPS11, RPS12, RPS13, RPS14, RPS15, RPS17, RPS18, RPS20, RPS21, RPS23, RPS24, RPS25, RPS26, RPS27A, RPS28, RPS3, RPS3A, RPS4X, RPS6, RPS7, RPS8, RPS9, RPSA, RRAGA, RTL8C, RTN1, RTN3, RTN4, RUFY3, RUNDC3A, RUSC2, S100A6, SAMD8, SAP18, SARAF, SCAMP5, SCAND1, SCARB2, SCD, SCD5, SCG3, SCG5, SCN1B, SCN2A, SCN2B, SCN3B, SCOC, SCRN1, SCYL1, SEC62, SELENOH, SELENOM, SELENOW, SEPTIN3, SEPTIN5, SEPTIN7, SEPTIN8, SERF2, SERINC1, SERINC3, SERPINI1, SESN1, SEZ6L2, SH3BGRL3, SH3GL2, SH3GLB2, SIRPA, SKP1, SLC12A5, SLC17A7, SLC22A17, SLC25A3, SLC25A4, SLC25A6, SLC38A2, SLC39A10, SLC6A1, SLC6A17, SLC6A7, SLC8A2, SLC9A6, SLIRP, SMAP2, SMARCA2, SNAP25, SNAP91, SNCA, SNCB, SNCG, SNN, SNRNP70, SNRPD2, SNRPN, SNU13, SOD1, SORL1, SORT1, SPARCL1, SPCS1, SPINT2, SPOCK2, SPP1, SPRYD3, SPTAN1, SRP14, SSBP3, SSU72, ST8SIA3, STK25, STMN1, STMN2, STMN3, STMN4, STOML1, STUB1, STX1A, STX1B, STXBP1, SUB1, SUGP2, SULT4A1, SUMO2, SUMO3, SV2A, SV2B, SYBU, SYN1, SYN2, SYNGR1, SYNGR3, SYNJ1, SYNPO, SYNPR, SYP, SYT1, SYT11, SYT13, SYT4, SYT7, TAGLN3, TAX1BP1, TBCB, TBR1, TCEA2, TCEAL2, TCEAL4, TCF25, TEF, TERF2IP, TF, THRA, THY1, TIMP2, TLE5, TM2D3, TM9SF2, TMA7, TMEM130, TMEM132A, TMEM151B, TMEM160, TMEM259, TMEM59, TMEM59L, TMEM9, TMOD2, TMSB10, TMSB4X, TMX4, TNK2, TOLLIP, TOMM20, TOMM7, TPD52, TPI1, TPM3, TPPP, TPRG1L, TPT1, TRIM37, TRIR, TRMT112, TSPAN3, TSPAN7, TSPYL1, TSPYL2, TSPYL4, TTC9B, TUBA1A, TUBA1B, TUBA4A, TUBB, TUBB2A, TUBB4A, TUBB4B, TUFM, TXN, TYRO3, UBA1, UBA52, UBB, UBC, UBE2V2, UBL5, UBQLN2, UBXN6, UCHL1, UQCR10, UQCR11, UQCRB, UQCRC1, UQCRH, UQCRQ, UROS, USF2, USP11, USP22, VAMP2, VAPA, VCP, VDAC1, VDAC3, VPS28, VPS35, VSNL1, VSTM2L, VXN, WASF1, WASL, WBP2, WDR47, WDR82, XRCC6, YPEL3, YPEL5, YWHAB, YWHAE, YWHAG, YWHAH, YWHAQ, YWHAZ, ZBTB18, ZFAND5, ZNF428, ZNF483

Column: media-7.xlsx-L1_Severe_vs_NA-Gene_name
Genes (187): ADCY2, ADD3, ADGRB3, ADGRL3, AGAP1, AGBL4, ANKS1B, ARHGAP21, ARHGAP26, ARHGEF12, ASH1L, ASIC2, ATXN1, AUTS2, BCAS1, BCAS3, CACNA1A, CACNA1B, CACNA1C, CACNA2D3, CACNB2, CADM1, CADM2, CCNI, CDC42BPA, CELF1, CLDN5, CLIP2, CMIP, CNTN2, CNTNAP2, CPEB3, CSMD1, CSRP1, CTNNA2, CTNND2, DGKZ, DIP2B, DLG1, DLG2, DLGAP1, DLGAP2, DMD, DNM3, DPP10, DSCAM, DST, DTNA, DYNC1LI2, EFHD1, EIF4G3, ELAVL3, ELMO1, ERBIN, ERC2, FAM107A, FAM171A1, FGF14, FLRT2, FMN2, FMNL2, FOXP1, FRMD4A, FRMD5, FRMPD4, GFAP, GJA1, GLUL, GOLM2, GPHN, GPR155, GPRC5B, HIPK2, HSP90AA1, IL1RAPL1, IQCJ-SCHIP1, ITPKB, JMJD1C, KAZN, KCNIP4, KCNQ3, KCNQ5, KIAA0930, LAMP2, LARGE1, LIMCH1, LRP1B, LRRC4C, LRRC7, LRRTM4, LSAMP, MACF1, MACROD2, MAGI1, MAGI2, MAP4K4, MBNL2, MBP, MGLL, MICAL3, MKLN1, MOBP, MT-ATP6, MT-ATP8, MT-CO1, MT-CO2, MT-CO3, MT-CYB, MT-ND1, MT-ND2, MT-ND3, MT-ND4, MT-ND4L, MT-ND5, MT-ND6, MTURN, N4BP2L2, NALF1, NAV3, NCAM2, NCOA1, NDRG1, NDRG2, NFASC, NFIA, NFIC, NKAIN2, NLGN1, NPAS3, NRG3, NRXN3, OPCML, PCDH9, PDE4B, PDE4D, PDZD2, PHACTR1, PHACTR3, PIP4K2A, PITPNC1, PKP4, PLEKHA5, PLP1, PPP2R2B, PRUNE2, PTPRD, PTPRG, PTPRK, PTPRT, QDPR, QKI, RABGAP1L, RALYL, RBFOX1, RIMS2, ROBO2, RORA, RPS29, RYR2, SASH1, SELENOP, SHTN1, SIK3, SLC1A3, SLC24A2, SLC38A2, SLC44A1, SMYD3, SNTG1, SORBS1, SPTBN4, SRSF11, STXBP5L, TBC1D5, TENM2, THRB, TNRC6A, TNRC6B, TNRC6C, TTLL7, UBE2E2, WNK1, WWOX, ZBTB20, ZBTB7A, ZEB2, ZMYND8

Column: media-7.xlsx-L1_Severe_vs_Moderate-Gene_name
Genes (191): ABLIM1, ACTN4, ADCY2, ADD3, ADGRB3, ADGRG1, ADGRL3, AGAP1, AGBL4, AHCYL1, ALDH2, ANKS1B, ARHGAP26, ARPP21, ASH1L, ASIC2, ATP1A2, ATP1B2, ATXN1, AUTS2, BCAS1, BCAS3, BSG, CACNA1A, CACNA1B, CACNA1C, CACNA2D3, CACNB2, CADM1, CADM2, CAMK1D, CCDC88A, CDC42BPA, CELF1, CLASP1, CLDN5, CLIP2, CNTNAP2, CPEB3, CSMD1, CST3, CTNNA2, DIP2B, DLG1, DLG2, DLGAP1, DLGAP2, DMD, DOCK4, DPP10, DSCAM, DST, DTNA, EIF4G3, ELAVL3, ERBB4, ERBIN, ERC2, FAM107A, FAM171A1, FGF12, FGF14, FLRT2, FMN2, FMNL2, FOXP1, FRMD4A, FRMD5, FTL, GDF1, GFAP, GJA1, GLUD1, GLUL, GOLM2, GPHN, HFM1, HIPK2, HLA-E, HSP90AA1, HSPB1, IFITM2, IFITM3, IGFBP7, IL1RAPL1, IQCJ-SCHIP1, ITPKB, JMJD1C, KAZN, KCNIP4, KCNMA1, KCNQ5, LARGE1, LDB2, LIMCH1, LRP1B, LRRC4C, LRRC7, LRRTM4, LSAMP, MACF1, MACROD2, MAGI1, MAGI2, MAP4, MAP4K4, MBP, METRN, MGLL, MICAL3, MKLN1, MOBP, MT-ATP6, MT-ATP8, MT-CO1, MT-CO2, MT-CO3, MT-CYB, MT-ND1, MT-ND2, MT-ND3, MT-ND4, MT-ND4L, MT-ND5, MT-ND6, N4BP2L2, NALF1, NAV3, NCAM2, NCOA1, NDRG1, NDRG2, NEBL, NFIA, NFIC, NKAIN2, NLGN1, NPAS3, NRG3, NRXN3, NTM, OPCML, PCDH9, PDE4B, PDE4D, PDZD2, PHACTR1, PHACTR3, PIP4K2A, PITPNC1, PLCB1, PLEKHA5, PPP2R2B, PRUNE2, PTK2, PTPRD, PTPRG, PTPRT, QKI, R3HDM1, RABGAP1L, RALYL, RBFOX1, RGS7, RIMS2, ROBO2, RORA, RYR2, SASH1, SIK3, SLC1A2, SLC1A3, SLC44A1, SLCO5A1, SMYD3, SNTG1, SORBS1, SPTBN4, STXBP5L, TBC1D5, TCF4, TENM2, THRB, TNRC6A, TNRC6B, TNRC6C, TUBB2B, UBE2E2, VIM, WWOX, ZBTB20

Column: media-7.xlsx-L2_3_NA_vs_Moderate-Gene_name
Genes (402): ABAT, ABHD12, ABLIM1, ABR, ACADVL, ACAP3, ACTG1, ACTN4, ACTR1A, ADAM11, ADCY1, ADCY2, ADD1, ADGRB3, ADGRL1, ADGRL3, AGBL4, AGT, AHCYL1, AKAP8L, AKT3, ALDH2, ALDOC, ANK3, ANKRD12, ANKS1B, APC2, APLP1, APOE, ARF1, ARF5, ARHGDIA, ARPC4, ARPP19, ARPP21, ASIC2, ATL1, ATN1, ATP1A2, ATP2B2, ATP5IF1, ATP5MC2, ATP5MF, ATP5MK, ATP6V0E2, ATP6V1D, ATP6V1F, ATP6V1G2, AUP1, BAIAP3, BASP1, BEX2, BEX3, BEX5, BMPR2, BNIP3, BRWD1, BSG, C1orf115, C9orf78, CABP1, CACNA1A, CACNA2D1, CALM2, CALM3, CAMK2B, CAMKK2, CAMTA1, CAP2, CAPZB, CCDC92, CCT8, CD81, CDIP1, CDIPT, CDK5R1, CDK5R2, CELF1, CELF2, CELF5, CHCHD10, CHGB, CHN1, CHRM3, CIRBP, CLIP3, CLPTM1, CLSTN1, CLSTN3, COX7B, CPLX1, CRMP1, CSNK1E, CSRNP3, CST3, CTXN1, CYCS, CYFIP2, CYRIA, CYRIB, DCLK1, DCLK2, DDAH1, DGCR2, DHFR, DIRAS1, DOC2A, DOCK4, DPP10, DPP6, DTNB, DYNLL2, EDF1, EEF1A1, EIF1AX, EIF4A2, ELAVL3, ELAVL4, ENSA, ENTPD6, ETS2, FAM131A, FAM217B, FAM219A, FAU, FBXW7, FGFR3, FKBP2, FMN2, FOXO3, FOXP1, FRMD4A, FSCN1, FTL, FXYD7, GABRB2, GALNT17, GAP43, GAS7, GDF1, GLG1, GNAS, GNB5, GPC1, GPHN, GPR37L1, GRM3, GSN, GUCY1B1, GUK1, H3-3B, HAGH, HCFC1R1, HFM1, HIGD1A, HLA-A, HMGB1, HNRNPDL, HOPX, HPCA, HPCAL1, HS6ST3, HSP90B1, HSPE1, HTRA1, ID2, IFITM2, IFITM3, IGFBP7, INF2, IPCEF1, ITM2C, JMJD1C, JPH4, KALRN, KBTBD11, KIAA1191, LDB2, LDHA, LRPAP1, LRRC4C, LUC7L, MADD, MAGI2, MAP1LC3A, MAP1LC3B, MAP4, MAPK9, MAPRE2, MAPRE3, MARK3, MAZ, MEF2D, METRN, METTL26, MGST3, MICOS10, MLC1, MPHOSPH8, MRPL41, MRPS21, MT-CO3, MT-CYB, MT-ND2, MT-ND4, MT2A, MZT2A, N4BP2L2, NALF1, NAP1L3, NAPA, NAT14, NAV3, NCALD, NDRG2, NDUFA2, NDUFA3, NDUFA5, NDUFC1, NEDD8, NF1, NGEF, NKAIN2, NLRP1, NME1, NOVA1, NPAS3, NPDC1, NPTXR, NR2F1, NRN1, NRSN2, NRXN3, NSG2, NTM, NTRK2, NTRK3, NUAK1, NUCKS1, OGDH, OSBPL1A, PAK1, PAK3, PCBP1, PCDHGA1, PFDN2, PGM2L1, PGRMC1, PHACTR3, PHYHIP, PHYHIPL, PI4KA, PITPNC1, PLCB1, PLEKHA5, PLEKHB2, POLR2L, PPFIA2, PPP1R1B, PPP2CB, PPP2R1A, PPP2R2B, PPP3CA, PRDX1, PRKCA, PRKCE, PRRT2, PTGDS, PTK2B, PTN, PTPA, PTPRF, PTPRG, R3HDM1, RAB11A, RAB3C, RABGAP1, RAP1GAP, RBFOX2, REX1BD, RGS4, RGS7, RHEB, ROBO2, RPH3A, RPL10, RPL10A, RPL14, RPL15, RPL17-C18orf32, RPL18, RPL18A, RPL22, RPL24, RPL29, RPL35, RPL35A, RPL36A, RPL6, RPL7A, RPS10-NUDT3, RPS14, RPS15, RPS16, RPS18, RPS19, RPS2, RPS20, RPS25, RPS26, RPS27, RPS3, RPS5, RPS6KA2, RPS7, RPSA, RTL8C, RUSC2, S100A13, S100B, SAMD8, SCG3, SCN3B, SCOC, SCRN1, SEC62, SELENOH, SEPTIN4, SERF2, SERPINE2, SEZ6L2, SIPA1L1, SKP1, SLC1A2, SLC39A10, SLC6A17, SLC6A7, SLC8A2, SLC9A6, SLCO5A1, SLIRP, SNCG, SOBP, SOD1, SPIN1, SRP14, SRPK2, STMN1, STMN3, STX1A, SUB1, SUGP2, SV2A, SYBU, SYNE1, SYNPO, TACC1, TAGLN3, TAOK1, TAX1BP1, TBCB, TCEA2, TCEAL2, TENM2, TERF2IP, THRB, TIMP3, TMA7, TMBIM6, TMEM132A, TMEM9, TMSB4X, TOLLIP, TOM1L2, TPP1, TRIM9, TRMT112, TSC22D1, TSC22D4, TSPYL2, TSPYL4, TTYH1, TUBA1B, TUBB2B, TXN, UBA1, UBE2B, UBE2V2, UNC13A, UQCRH, USP11, USP22, VIM, VPS35, VXN, WASL, WBP2, WDR82, WIPF2, YWHAE, YWHAQ, ZFAND5

Column: media-7.xlsx-L2_3_NA_vs_Severe-Gene_name
Genes (690): ABHD12, ABR, ACADVL, ACSL3, ACTB, ACTG1, ACTR1A, ACTR2, ADGRB2, AK5, AKAP11, AMPH, AP2A2, AP2M1, AP2S1, APLP1, APLP2, APMAP, APOE, APOL2, APP, ARF1, ARF3, ARF5, ARHGDIA, ARHGDIG, ARHGEF9, ARL6IP1, ARL6IP5, ARL8B, ARNT2, ARPP19, ATCAY, ATL1, ATP1A1, ATP1A3, ATP1B1, ATP2A2, ATP2B1, ATP2B2, ATP5F1A, ATP5F1B, ATP5F1D, ATP5F1E, ATP5IF1, ATP5MC1, ATP5MC2, ATP5MC3, ATP5ME, ATP5MF, ATP5MG, ATP5MJ, ATP5MK, ATP5PF, ATP5PO, ATP6AP1, ATP6AP2, ATP6V0B, ATP6V0E2, ATP6V1A, ATP6V1B2, ATP6V1C1, ATP6V1D, ATP6V1E1, ATP6V1F, ATP6V1G2, ATP6V1H, ATP8A1, ATXN7L3, ATXN7L3B, AUP1, AURKAIP1, B4GAT1, BAG6, BAIAP3, BASP1, BCAP31, BEX1, BEX2, BEX3, BEX4, BEX5, BLCAP, BLOC1S1, BMERB1, BNIP3, BSCL2, BSN, C12orf57, C1orf115, C1orf216, CA11, CABP1, CADM3, CALM1, CALM2, CALM3, CALY, CAMK2N1, CAMKK2, CAMKV, CAP2, CAPNS1, CCDC85B, CCK, CCM2, CCT7, CCT8, CD99L2, CDC42, CDC50A, CDIPT, CDK5R1, CDK5R2, CELSR2, CEND1, CFL1, CHCHD10, CHCHD2, CHGA, CHGB, CHL1, CHN1, CHST1, CIRBP, CKB, CLCN4, CLIP3, CLPTM1, CLSTN1, CLSTN3, CLTA, CLTB, CLTC, CLU, COPRS, COPS9, COX4I1, COX5A, COX5B, COX6A1, COX6B1, COX6C, COX7A1, COX7A2, COX7B, COX7C, COX8A, COXFA4, CPLX1, CPLX2, CREG2, CRIP2, CRMP1, CTSB, CTXN1, CUTA, CX3CL1, CYC1, CYCS, CYFIP2, CYRIB, DCTN1, DDX24, DGCR2, DHFR, DHX30, DIRAS1, DIRAS2, DKK3, DNAJC5, DNER, DNM1, DOC2A, DPP6, DPP7, DSE, DSTN, DYNC1H1, DYNLL1, DYNLL2, DYNLRB1, EDF1, EEF1A1, EEF1A2, EEF1B2, EID1, EIF1AX, EIF3K, EIF4A2, ELOB, ENC1, ENO2, FAIM2, FAM131A, FAM171B, FAM217B, FAM219A, FAU, FBXL16, FBXO2, FEZ1, FHL1, FIS1, FKBP2, FKBP8, FLOT1, FRRS1L, FSCN1, FTH1, FUS, FXYD6, FXYD7, G3BP2, GABARAP, GABARAPL1, GABARAPL2, GABRA1, GABRB2, GABRD, GABRG2, GADD45GIP1, GALNT9, GAP43, GAPDH, GAS7, GDA, GDI1, GHITM, GLS, GNAS, GNB1, GNG3, GOT1, GOT2, GPC1, GPM6A, GPR162, GPRASP1, GPS1, GPS2, GPX4, GRIA2, GUK1, HAGH, HIGD1A, HINT1, HK1, HNRNPA3, HNRNPDL, HNRNPK, HNRNPUL2, HOPX, HPCA, HPCAL1, HSP90AB1, HSPA8, HSPE1, HSPH1, ID2, IDS, INA, INPP5F, IQSEC1, ISCU, ITM2B, JPH4, KBTBD11, KCTD2, KIAA0513, KIAA1191, KIDINS220, KIF1A, KIF5C, KIFAP3, KIFC2, KLC1, KLHDC3, LAMTOR4, LDHA, LGALS1, LGI3, LINGO1, LMO3, LMO4, LONRF2, LRPAP1, LY6H, LYNX1, MACROH2A1, MADD, MAGED1, MAGED2, MAP1B, MAP1LC3A, MAP1LC3B, MAP2K1, MAPK1, MAPK9, MAPRE2, MAPRE3, MATR3, MAZ, MDH1, MDH2, MEF2D, METTL26, MGST3, MICOS10, MICOS13, MIF, MLF2, MLLT11, MOAP1, MORF4L1, MORF4L2, MRFAP1, MRFAP1L1, MRPL41, MRPS21, MTCH1, MTPN, MYL12B, MYL6B, MZT2A, MZT2B, NAA38, NACA, NAP1L1, NAP1L2, NAP1L3, NAPA, NAPB, NAT14, NCDN, NCKAP1, NCKIPSD, NDFIP1, NDFIP2, NDRG3, NDRG4, NDUFA1, NDUFA11, NDUFA13, NDUFA2, NDUFA3, NDUFA5, NDUFAB1, NDUFB1, NDUFB10, NDUFB11, NDUFB2, NDUFB4, NDUFB7, NDUFB8, NDUFB9, NDUFC1, NDUFC2, NDUFS2, NDUFS3, NDUFS5, NDUFS6, NDUFS7, NDUFV1, NECAB1, NEDD8, NEFL, NEFM, NELL2, NFE2L1, NGEF, NICOL1, NLRP1, NME1, NME1-NME2, NMNAT2, NPDC1, NPTN, NPTX1, NPTXR, NR2F1, NRN1, NRSN2, NSF, NSG2, NUAK1, NUCKS1, NUDC, OAT, OAZ1, OCIAD1, OLFM1, OPTN, OTUB1, P4HTM, PACSIN1, PAFAH1B1, PAFAH1B2, PAK1, PARK7, PCBP1, PCDHGA1, PCMT1, PCSK1N, PDE2A, PDP1, PEBP1, PEG3, PFDN2, PFDN5, PFN2, PGK1, PGM2L1, PGRMC1, PHPT1, PHYHIP, PHYHIPL, PI4KA, PIN1, PINK1, PIP4K2B, PITHD1, PJA2, PKM, PLD3, PLEKHB2, PNKD, PNMA1, PNMA2, PNMA8A, PNMA8B, POLR2I, POLR2L, PPIA, PPP1R1B, PPP2CA, PPP2R1A, PPP3CA, PPP3CB, PRDX5, PREPL, PRKACB, PRKAR1A, PRKAR1B, PRNP, PRPF19, PRXL2A, PSAP, PSMA7, PSMB1, PSMB4, PSMC3, PSMC5, PSMD3, PSMD4, PTK2B, PTPRN2, RAB11A, RAB2A, RAB3A, RAB3C, RAB6B, RABAC1, RABL6, RAC1, RAN, RAP1GAP, RBFOX3, RBX1, RCAN2, REEP5, RETREG2, REX1BD, RGS4, RIMS3, RNASEK, RNF11, RNF187, RNPS1, ROGDI, ROMO1, RPH3A, RPL10, RPL13, RPL13A, RPL14, RPL15, RPL17-C18orf32, RPL18, RPL18A, RPL19, RPL22, RPL23, RPL24, RPL26, RPL29, RPL3, RPL31, RPL34, RPL35A, RPL36, RPL36A, RPL37A, RPL38, RPL4, RPL5, RPL6, RPL7, RPL7A, RPL8, RPLP2, RPS10-NUDT3, RPS14, RPS15, RPS18, RPS20, RPS23, RPS24, RPS25, RPS26, RPS28, RPS3A, RPS4X, RPS7, RPS8, RPS9, RRAGA, RTL8C, RTN1, RTN3, RTN4, RUNDC3A, RUSC2, S100A6, SAMD8, SAP18, SARAF, SCAND1, SCG3, SCG5, SCN1B, SCN3B, SCOC, SCRN1, SCYL1, SELENOH, SELENOM, SELENOW, SEPTIN3, SEPTIN5, SEPTIN7, SERF2, SERINC1, SERINC3, SERPINE2, SERPINI1, SEZ6L2, SKP1, SLC12A5, SLC22A17, SLC25A3, SLC25A4, SLC25A6, SLC39A10, SLC6A1, SLC6A17, SLC6A7, SLC8A2, SLC9A6, SLCO5A1, SLIRP, SMAP2, SMARCA2, SNAP25, SNCA, SNCB, SNCG, SNN, SNRNP70, SNRPD2, SNRPN, SNU13, SOD1, SPARCL1, SPCS1, SPINT2, SPOCK2, SPRYD3, SPTAN1, SRP14, ST8SIA3, STMN1, STMN2, STMN3, STMN4, STOML1, STUB1, STX1A, SUB1, SUGP2, SULT4A1, SUMO2, SV2A, SV2B, SYBU, SYN2, SYNGR3, SYNPO, SYNPR, SYP, SYT1, SYT11, SYT13, SYT4, TAGLN3, TBCB, TCEA2, TCEAL2, TCEAL4, TCF25, TERF2IP, THY1, TIMP2, TM2D3, TMA7, TMEM130, TMEM132A, TMEM151B, TMEM160, TMEM259, TMEM59L, TMSB10, TMSB4X, TMX4, TOLLIP, TOMM20, TOMM7, TPD52, TPI1, TPM3, TPPP, TPRG1L, TPT1, TRMT112, TSC22D1, TSPAN3, TSPAN7, TSPYL2, TSPYL4, TUBA1B, TUBA4A, TUBB2A, TUBB4A, TUBB4B, TXN, UBA1, UBB, UBC, UBE2V2, UBL5, UBQLN2, UBXN6, UCHL1, UQCR10, UQCR11, UQCRB, UQCRH, UQCRQ, USP11, USP22, VDAC1, VDAC3, VPS28, VPS35, VSNL1, VXN, WASF1, WASL, WBP2, WDR82, XRCC6, YPEL3, YWHAB, YWHAE, YWHAG, YWHAH, YWHAQ, YWHAZ, ZBTB18, ZNF428

Column: media-7.xlsx-L2_3_Moderate_vs_NA-Gene_name
Genes (101): ACOT7, APOL2, ATP6AP1, ATP6V0B, ATP6V0D1, ATP6V1A, B3GAT1, B4GAT1, C1orf216, CCNI, CHCHD2, CHGA, CHST1, CKB, CLDN11, CMIP, CNTN2, COXFA4, CPE, CSRP1, CTSD, CTSF, CUTA, DCTN1, DCTN2, DHCR24, DKK3, DMTN, EDIL3, EEF1A2, EFHD1, ERBIN, G3BP2, GDI2, GFOD1, GPR155, H1-10, HIPK2, HLA-B, HPCAL4, HSPH1, IP6K1, IRS2, ITM2B, KCNQ2, KIF3C, LAMP2, LANCL1, LY6H, MAP7D1, MAPK8IP2, MBOAT7, MT-ND6, MYO5A, NAA38, NCDN, NCOA7, NDUFA10, NDUFAB1, NEFM, NICOL1, NISCH, NPTN, PEA15, PFKP, PINK1, PIP4K2A, PLP1, PNPLA6, PRKCZ, QDPR, QKI, RABAC1, RASD1, RCN2, RETREG2, RNF130, RNF187, RPS29, SCD, SELENOP, SERINC1, SH3BGRL3, SLC17A7, SLC38A2, SLC44A1, SLC4A10, SPAG9, SPP1, SUN2, SYNPR, SYT13, TEF, TF, TMEM245, TPPP, TPRG1L, TSC22D3, TUBA1A, TUBA4A, YWHAH

Column: media-7.xlsx-L2_3_Moderate_vs_Severe-Gene_name
Genes (807): ABCA3, ABHD12, ACADVL, ACOT7, ACSL3, ACTB, ACTG1, ACTN1, ACTR1A, ACTR2, ADGRB2, AK5, AKAP11, AMPH, ANXA6, AP1M1, AP2A2, AP2M1, AP2S1, APBB1, APLP1, APLP2, APMAP, APOL2, APP, ARF1, ARF3, ARF5, ARHGDIA, ARHGDIG, ARHGEF4, ARHGEF9, ARL6IP1, ARL6IP5, ARL8B, ARNT2, ARPP19, ATCAY, ATL1, ATP1A1, ATP1A3, ATP1B1, ATP2A2, ATP2B1, ATP2B2, ATP5F1A, ATP5F1B, ATP5F1D, ATP5F1E, ATP5IF1, ATP5MC1, ATP5MC2, ATP5MC3, ATP5ME, ATP5MF, ATP5MG, ATP5MJ, ATP5MK, ATP5PF, ATP5PO, ATP6AP1, ATP6AP2, ATP6V0A1, ATP6V0B, ATP6V0E2, ATP6V1A, ATP6V1B2, ATP6V1C1, ATP6V1D, ATP6V1E1, ATP6V1F, ATP6V1G2, ATP6V1H, ATP8A1, ATP9A, ATXN10, ATXN7L3, ATXN7L3B, AUP1, AURKAIP1, B4GAT1, BAG6, BAIAP3, BASP1, BBLN, BCAP31, BEX1, BEX2, BEX3, BEX4, BEX5, BLCAP, BLOC1S1, BMERB1, BNIP3, BSCL2, BSN, C12orf57, C1orf115, C1orf216, CA11, CABP1, CACYBP, CADM3, CALM1, CALM2, CALM3, CALY, CAMK2N1, CAMKK1, CAMKK2, CAMKV, CAP2, CAPNS1, CCDC85B, CCK, CCM2, CCT3, CCT7, CCT8, CD99L2, CDC37, CDC42, CDC50A, CDIPT, CDK5R1, CDK5R2, CELSR2, CEND1, CFL1, CHCHD10, CHCHD2, CHGA, CHGB, CHL1, CHN1, CHST1, CIRBP, CKB, CLCN4, CLIP3, CLPTM1, CLSTN1, CLSTN3, CLTA, CLTB, CLTC, CLU, CNKSR2, COPA, COPRS, COPS9, COX4I1, COX5A, COX5B, COX6A1, COX6B1, COX6C, COX7A1, COX7A2, COX7B, COX7C, COX8A, COXFA4, CPLX1, CPLX2, CPT1C, CREG2, CRIP2, CRMP1, CSDE1, CTSB, CTXN1, CUTA, CX3CL1, CYC1, CYCS, CYFIP2, CYRIB, DCTN1, DCTN2, DDB1, DDX24, DGCR2, DHCR24, DHX30, DIRAS1, DIRAS2, DKK3, DNAJA1, DNAJC5, DNER, DNM1, DOC2A, DPP7, DPYSL2, DSE, DSTN, DYNC1H1, DYNLL1, DYNLL2, DYNLRB1, EDF1, EEF1A2, EEF1B2, EEF1G, EID1, EIF1AX, EIF3K, EIF4A2, ELAVL2, ELOB, ENC1, ENO1, ENO2, EPB41L1, EPB41L3, EPHA4, EPHB6, FAIM2, FAM131A, FAM168B, FAM171B, FAM217B, FAM219A, FAU, FBXL16, FBXO2, FEM1B, FEZ1, FHL1, FIS1, FKBP1A, FKBP2, FKBP8, FLOT1, FRRS1L, FSCN1, FTH1, FUS, FXYD6, FXYD7, G3BP2, GABARAP, GABARAPL1, GABARAPL2, GABBR1, GABRA1, GABRB2, GABRD, GABRG2, GADD45GIP1, GALNT9, GAP43, GAPDH, GAS7, GDA, GDI1, GDI2, GHITM, GLS, GNAS, GNB1, GNG3, GOLM1, GOT1, GOT2, GPC1, GPI, GPR162, GPRASP1, GPS1, GPS2, GPX1, GPX4, GRIA2, GRIA3, GRIA4, GRIN1, GRINA, GSTP1, GUK1, HABP4, HAGH, HIGD1A, HINT1, HK1, HLF, HNRNPA2B1, HNRNPA3, HNRNPC, HNRNPDL, HNRNPK, HNRNPUL2, HPCA, HPCAL1, HPCAL4, HSP90AB1, HSPA8, HSPE1, HSPH1, ID2, IDS, INA, INPP5F, IQSEC1, ISCU, ITFG1, ITM2B, JPH4, KBTBD11, KCNAB2, KCNB1, KCNJ3, KCTD2, KIAA0513, KIAA1191, KIDINS220, KIF1A, KIF3A, KIF3C, KIF5C, KIFAP3, KIFC2, KLC1, KLHDC3, KNDC1, LAMTOR4, LANCL1, LDHA, LDHB, LGALS1, LGI3, LINGO1, LMO3, LMO4, LONRF2, LRPAP1, LY6E, LY6H, LYNX1, MACROH2A1, MADD, MAGED1, MAGED2, MAP1A, MAP1B, MAP1LC3A, MAP1LC3B, MAP2, MAP2K1, MAP7D1, MAPK1, MAPK3, MAPK8IP2, MAPK9, MAPRE2, MAPRE3, MAPT, MATR3, MDH1, MDH2, MEF2D, METTL26, MGST3, MICOS10, MICOS13, MIF, MLF2, MLLT11, MOAP1, MORF4L1, MORF4L2, MRFAP1, MRFAP1L1, MRPL41, MRPS21, MRTFB, MTCH1, MTPN, MYL12B, MYL6, MYL6B, MYO5A, MZT2A, MZT2B, NAA38, NACA, NAP1L1, NAP1L2, NAP1L3, NAPB, NBL1, NCDN, NCKAP1, NCKIPSD, NCOA7, NDFIP1, NDFIP2, NDRG3, NDRG4, NDUFA1, NDUFA10, NDUFA11, NDUFA13, NDUFA2, NDUFA3, NDUFA5, NDUFAB1, NDUFB1, NDUFB10, NDUFB11, NDUFB2, NDUFB4, NDUFB7, NDUFB8, NDUFB9, NDUFC1, NDUFC2, NDUFS2, NDUFS3, NDUFS5, NDUFS6, NDUFS7, NDUFV1, NECAB1, NEDD8, NEFL, NEFM, NELL2, NENF, NFE2L1, NGEF, NICOL1, NISCH, NLRP1, NME1, NME1-NME2, NMNAT2, NPDC1, NPTN, NPTX1, NPTXR, NR2F1, NRN1, NRSN2, NSF, NSG2, NUAK1, NUCKS1, NUCLEOLIN, NUDC, OAT, OAZ1, OCIAD1, OLFM1, OPTN, OTUB1, P4HTM, PACSIN1, PAFAH1B1, PAFAH1B2, PAK1, PARK7, PCBP1, PCMT1, PCSK1N, PDE2A, PDP1, PDZD4, PEA15, PEBP1, PEG3, PFDN2, PFDN5, PFKP, PFN2, PGK1, PGM2L1, PGRMC1, PHPT1, PHYHIP, PHYHIPL, PI4KA, PIK3R1, PIN1, PINK1, PIP4K2B, PITHD1, PJA2, PKM, PLD3, PLEKHB2, PNKD, PNMA1, PNMA2, PNMA8A, PNMA8B, POLR2I, POLR2L, PPIA, PPP2CA, PPP2R1A, PPP2R2C, PPP3CA, PPP3CB, PRDX2, PRDX5, PREPL, PRKACB, PRKAR1A, PRKAR1B, PRKCZ, PRNP, PRPF19, PRPF8, PRXL2A, PSAP, PSD3, PSIP1, PSMA7, PSMB1, PSMB4, PSMB5, PSMC3, PSMC5, PSMD3, PSMD4, PTK2B, PTMS, PTPRN, PTPRN2, RAB11A, RAB11B, RAB2A, RAB3A, RAB3C, RAB6A, RAB6B, RABAC1, RABL6, RAC1, RAMP1, RAN, RAP1GAP, RASD1, RBFOX3, RBX1, RCAN2, RCN2, REEP2, REEP5, RETREG2, REX1BD, RGS4, RIMS3, RNASEK, RNF11, RNF187, RNPS1, ROGDI, ROMO1, RPH3A, RPL10, RPL13, RPL13A, RPL15, RPL17-C18orf32, RPL18, RPL18A, RPL19, RPL21, RPL22, RPL23, RPL24, RPL26, RPL28, RPL29, RPL3, RPL31, RPL34, RPL35A, RPL36, RPL36A, RPL37A, RPL38, RPL4, RPL5, RPL6, RPL7, RPL7A, RPL8, RPL9, RPLP1, RPLP2, RPS10, RPS10-NUDT3, RPS13, RPS14, RPS15, RPS17, RPS18, RPS20, RPS21, RPS23, RPS24, RPS25, RPS26, RPS27A, RPS28, RPS3A, RPS4X, RPS7, RPS8, RPS9, RRAGA, RTL8C, RTN1, RTN3, RTN4, RUNDC3A, S100A6, SAP18, SARAF, SCAMP5, SCAND1, SCG3, SCG5, SCN1B, SCN3B, SCOC, SCRN1, SCYL1, SELENOH, SELENOM, SELENOW, SEPTIN3, SEPTIN5, SEPTIN7, SERINC1, SERINC3, SERPINE2, SERPINI1, SESN1, SEZ6L2, SH3BGRL3, SH3GLB2, SKP1, SLC12A5, SLC17A7, SLC22A17, SLC25A3, SLC25A4, SLC25A6, SLC39A10, SLC6A1, SLC6A7, SLC9A6, SLIRP, SMAP2, SMARCA2, SNAP25, SNCA, SNCB, SNCG, SNN, SNRNP70, SNRPD2, SNRPN, SNU13, SNX3, SOD1, SORL1, SORT1, SPARCL1, SPCS1, SPINT2, SPOCK2, SPRYD3, SPTAN1, SRP14, ST8SIA3, STMN1, STMN2, STMN3, STMN4, STOML1, STUB1, STX1A, STX1B, STXBP1, SUB1, SUGP2, SULT4A1, SUMO2, SUMO3, SUPT6H, SV2A, SV2B, SYBU, SYN1, SYN2, SYNGR3, SYNJ1, SYNPO, SYNPR, SYP, SYT1, SYT11, SYT13, SYT4, TAGLN3, TBCB, TBR1, TCEA2, TCEAL2, TCEAL4, TCF25, TEF, TERF2IP, TGOLN2, THY1, TIMP2, TM2D3, TM9SF2, TMA7, TMEM130, TMEM132A, TMEM151B, TMEM160, TMEM259, TMEM59, TMEM59L, TMOD2, TMSB10, TMSB4X, TMX4, TNK2, TOLLIP, TOMM20, TOMM7, TPD52, TPI1, TPM3, TPPP, TPRG1L, TPT1, TRIM37, TRMT112, TSC22D1, TSPAN3, TSPAN7, TSPYL2, TSPYL4, TTC9B, TUBA1A, TUBA1B, TUBA4A, TUBB, TUBB2A, TUBB4A, TUBB4B, TXN, TYRO3, UBA1, UBB, UBC, UBE2V2, UBL5, UBQLN2, UBXN6, UCHL1, UQCR10, UQCR11, UQCRB, UQCRC1, UQCRH, UQCRQ, UROS, USP11, USP22, VAPA, VCP, VDAC1, VDAC3, VPS28, VPS35, VSNL1, VSTM2L, VXN, WASF1, WASL, WBP2, WDR47, WDR82, XRCC6, YPEL3, YPEL5, YWHAB, YWHAE, YWHAG, YWHAH, YWHAQ, YWHAZ, ZBTB18, ZNF428, ZNF483
